Paper: PMC3843670
Gene lists read by software from the paper's tables and supplementary files (Rummagene). Names were converted to human gene symbols, whatever the organism studied; row order is not kept.

Column: pone.0080863.s001.xlsx-Sheet1-Unnamed_2
Caption: and associated p-values for the genes assigned to each functional category is presented in **Table S1**  Fold-changes and associated p-values for genes up and down modulated in the epithelium of untreated chronically SIV infected macaques and biofunctionally assigned in Figure 10C by IPA©.(XLSX)  Click here for additional data file
Genes (450): ACP1, ACTR3, ACVR2A, ACVRL1, ADAM15, ADAMTS9, ADAR, AEBP2, AGFG1, AGO4, AGTR2, AIMP1, AJUBA, AKAP1, AKAP13, AKT1, AKTIP, ALDH3A1, ANGPT1, ANGPTL1, ANPEP, APLP2, APP, AREG, ARF1, ARHGAP32, ARHGAP6, ARHGEF12, ARHGEF17, ARID1A, ARPC2, ARRB1, ATP13A2, ATP5F1A, ATP5F1B, ATP6AP1, ATP6V0C, ATP6V0D1, ATP6V1A, ATP7A, B2M, BCL11A, BCL11B, BCL2L11, BCL3, BCL6, BLOC1S6, BMAL1, BMP1, BMP4, BMP7, BNIP2, BSG, BTF3, BTRC, CALCOCO1, CAMP, CAPN1, CAPN3, CASP1, CASP12, CASP2, CCAR1, CCDC92, CCL3, CCM2, CCNK, CCR5, CD200, CD4, CD44, CD58, CD81, CD9, CDC42BPA, CDC42EP3, CDC73, CDH13, CDH2, CENPF, CFLAR, CH25H, CHCHD2, CLIP1, CNP, CNTNAP1, COBL, COL1A1, COL4A2, COL5A1, COL8A2, CSE1L, CSNK2B, CST3, CSTA, CTNNA1, CTNNB1, CTNND1, CYLD, DAB2, DAG1, DBT, DCTN1, DDX17, DDX3X, DDX5, DDX6, DGKA, DLC1, DLG1, DLG2, DNM2, DPYSL2, DSTN, DUSP16, ECM1, EGFLAM, EGFR, EGR3, EHD1, EHF, EIF3A, EIF3CL, EIF3L, EPHB6, EREG, ESR1, EYA2, EZR, F11R, FBLIM1, FBLN1, FBLN5, FBN1, FCER1A, FERMT2, FGFR2, FHL1, FHOD1, FLT1, FMOD, FOXF2, FOXJ2, FST, FXR1, FYN, FZD1, G3BP1, GAP43, GATA2, GBP1, GCLC, GDNF, GFAP, GJB2, GNAI2, GNAQ, GNB1, GNLY, GPT2, GRB2, GRSF1, GZMB, HDAC1, HDAC3, HDAC6, HECTD1, HEG1, HES1, HEY2, HIF1A, HIPK2, HMGA2, HMGB1, HMGCR, HMGCS1, HSD17B4, HSF1, HSP90AA1, HSPA5, HSPB1, HSPB8, HSPD1, HTR4, ID3, IFI6, IFNA17, IFNG, IGF1, IGFBP4, IGFBP5, IL11, IL17RA, IL1B, IL36G, INHBA, INPP5B, INSR, IP6K2, IRAK3, IRF4, ISG20, ITGA3, ITGB1BP1, ITGB3, ITGB8, JAK2, JUNB, KANK2, KAT6A, KATNB1, KEAP1, KIRREL1, KISS1R, KITLG, KLF2, KPNB1, KRAS, KSR1, LAMA4, LAMB1, LCK, LIFR, LIMK1, LIMK2, LINGO1, LMAN2, LMCD1, LONP1, LTBP4, LY6E, LYN, MAFG, MAGED1, MAGI1, MAP1B, MAP1LC3A, MAP2K2, MAP2K3, MAP3K12, MAP4K4, MAP7, MAPK8, MAPK9, MAPT, MAT2A, MAVS, MBP, MCAM, MDM2, MEF2C, MESP1, METAP2, MGP, MME, MMP2, MPDZ, MSH2, MT1X, MYH11, MYO5A, NAB1, NAMPT, NCSTN, NDP, NECTIN4, NET1, NF1, NFATC1, NFKB2, NFKBIA, NKX3-1, NMNAT3, NOD2, NOL3, NOTCH3, NOX1, NPHP3, NQO2, NR2F2, NRBP1, NRP1, NTRK2, NUP50, NUP62, NXF1, OAS1, OLFML2B, OSR2, PAK2, PARP11, PATJ, PDE4A, PDE5A, PDE8A, PDPK1, PER3, PFKL, PFKM, PI4KA, PIP5K1A, PKN2, PLAUR, PLD1, PLK4, PLOD3, POLDIP2, POLR2A, POLR2C, POSTN, POU3F1, PPID, PPM1A, PPM1K, PPP1R13L, PPP1R14D, PPP3R1, PPP5C, PRDX2, PRKCB, PRKX, PRMT2, PSENEN, PSIP1, PSMC5, PTAFR, PTGER1, PTGS1, PTK6, PTPN11, RAB11B, RAB27A, RAB6B, RABEP1, RAE1, RALGDS, RAP1GDS1, RARG, RASSF5, RBM5, RCAN1, RECK, RELA, RET, RGS5, RHOB, RHOD, RHOQ, RNF41, RPL12, RPTOR, RUNX2, RUVBL2, RXRA, S100A7A, SAV1, SCEL, SDC4, SDHC, SDR16C5, SEL1L, SELE, SEMA3A, SEMA3G, SEMA4D, SERPINA1, SERPINF1, SERPINH1, SFRP1, SFXN3, SGK1, SGK3, SGPL1, SIKE1, SIRT3, SIRT4, SLC9A1, SMAD7, SMARCA4, SMARCB1, SMOC2, SNRNP70, SNRPA, SNRPA1, SNRPC, SON, SORBS3, SOX2, SOX9, SP6, SPARCL1, SPEN, SPRR1A, SRRM2, SRSF6, STAT2, STAT5A, STAT5B, STK39, STMN1, STX2, SUB1, TAGLN2, TAL1, TBX1, TCF21, TCF4, TCF7L2, TFPI, TGFBI, TGFBR2, TGM3, THY1, TIE1, TIMP2, TIMP3, TJAP1, TJP1, TJP2, TLE5, TNFRSF11B, TNFRSF19, TNFSF10, TNFSF15, TP63, TPR, TRA, TREX2, TRIB3, TRIM28, TRIM38, TRIM44, TRIM7, TSG101, TUB, TUBB, TWF1, TWF2, TXNIP, UBE2L3, VCAM1, VHL, WNT5A, XDH, XIAP, XPNPEP1, YWHAG, ZBTB14, ZC3HAV1, ZMYND11
